Paper: PMC12858788
Source: Rummagene, which extracts columns of genes from supplementary tables. Genes are given as human symbols even where the study used another organism, and not in the table's order.

Column: 41598_2025_Article_34205.nxml-Table_6-Community_ID
Genes (5): C2, C3, C4A, C5, C6
